Paper: PMC12138421
Gene lists read by software from the paper's tables and supplementary files (Rummagene). Names were converted to human gene symbols, whatever the organism studied; row order is not kept.

Column: mmc5.docx-0-Gene
Genes (8): IGF1, IGF2, MT-ATP6, MT-CO1, MT-CYB, MT-ND1, NRF1, TFAM
